Paper: PMC7051976
Gene lists read by software from the paper's tables and supplementary files (Rummagene). Names were converted to human gene symbols, whatever the organism studied; row order is not kept.

Column: 41537_2020_Article_93.nxml--Brain_region
Caption: in schizophrenia or in association with antipsychotic administration are summarized in Tables 1 and **2**  Glycosylation enzyme gene and protein expression alterations in schizophrenia brainReferenceGlycosylation enzymesAGAB3GLCT (B3GALTL)B3GNT2B3GNT3B3GNT4B3GNT8 (B3GNTL1)B4GALT1B4GALT2B4GALT3B4GALT6C1GALT1C1GALT1C1EDEM1EDEM2EDEM3FUCA2FUT11FUT6FUT8GAL3ST1GALCGALNT10GALNT2GALNT3GALNT4GALNT5GALNT7GALNT16 (GALNTL1)GALNTL5GANABGCNT3MAN1A1MAN1B1MAN2A2MGAT1MGAT2MGAT3MGAT4AMGAT4BMGAT4CMGAT5MGAT5BMOGSNEU1NEU2NEU3OGTPDIA3 (ERp57)POFUT1POFUT2ST3GAL1ST3GAL2ST6GAL1ST8SIA3ST8SIA6UGGT1UGGT2UGT8
Genes (54): C1GALT1C1, OGT, UGT8, B4GALT2, MOGS, ST8SIA6, B4GALT1, UGGT2, EDEM2, NEU1, GALNT4, MGAT3, B3GNT4, C1GALT1, NEU2, GALC, AGA, GALNT5, MGAT5B, GANAB, ST3GAL2, GALNTL5, MAN1A1, MGAT2, B3GNT2, MGAT5, MGAT4C, EDEM1, GALNT10, FUCA2, GALNT3, NEU3, UGGT1, MAN1B1, GALNT2, MGAT4A, EDEM3, MAN2A2, ST8SIA3, B3GNT3, POFUT2, ST3GAL1, B4GALT6, GCNT3, GAL3ST1, POFUT1, GALNT7, ST6GAL1, FUT6, FUT8, B4GALT3, MGAT4B, MGAT1, POFUT4
